Source: Rummagene, which extracts columns of genes from supplementary tables. Genes are given as human symbols even where the study used another organism, and not in the table's order.

Genes (10): CD69, CD14, FOXP3, BDNF, TFRC, IL7R, CD19, TNFRSF9, CD8A, CD4
Column: EJI-55-e202451005-s001.docx-0-Target

Paper: PMC11830389
